Paper: PMC3024595
Gene lists read by software from the paper's tables and supplementary files (Rummagene). Names were converted to human gene symbols, whatever the organism studied; row order is not kept.

Column: v1.xml-Table_1-Gene
Genes (6): AIP, PRKAR1A, RB1, GNAS, PTTG1, CDKN1B
